Paper: PMC12710781
Gene lists read by software from the paper's tables and supplementary files (Rummagene). Names were converted to human gene symbols, whatever the organism studied; row order is not kept.

Column: iovs-66-15-44_s001.pdf-1-Protein
Genes (11): GRIK4, GNB1, ONECUT1, RBPMS, GFAP, CALB1, CABP5, PAX6, VSX2, PECAM1, RPE65
